Gene lists read by software from the paper's tables and supplementary files (Rummagene). Names were converted to human gene symbols, whatever the organism studied; row order is not kept.

Genes (9): ARHGEF1, BCL2L1, F2, GRB2, IKBKB, IL4, IL6, PMVK, RIPK1
Column: 1471-2156-8-48.nxml--Symbol; 1471-2156-8-48-S1.doc-2-Gene
Caption: We also calculated a weighted-average FST, combining information over loci [**3**]  Genes with a significantly high weighted-average FST (P ≤ 0.05)GRB2IKBKBIL4IL6ARHGEF1RIPK1BCL2L1PMVKF2

Paper: PMC1937006
